Source: Rummagene, which extracts columns of genes from supplementary tables. Genes are given as human symbols even where the study used another organism, and not in the table's order.

Genes (25): POLD4, POLD3, RPA3, RPA2, RFC3, MSH5, POLD2, MLH3, MSH4, RFC5, PCNA, PMS2, HMGB1, MSH6, PMS1, RPA1, POLD1, LIG1, RFC2, MSH3, MLH1, EXO1, RFC4, MSH2, RFC1
Column: 12935_2025_3924_MOESM1_ESM.xlsx-Table_S2-MMR_genes

Genes (44): PPP4C, SEM1, BRCA2, RAD51D, GEN1, PPP4R4, EME2, RPA3, RECQL, BLM, TOP3B, RAD51C, RAD52, RECQL5, HFM1, NBN, XRCC3, RPA1, BRCA1, RAD54L2, DMC1, RAD51B, SPO11, RAD54L, RECQL4, EME1, RMI2, MUS81, TOP3A, MRE11, RAD54B, RAD51, XRCC2, PPP4R2, PPP4R3A, PPP4R3B, PPP4R1, RDM1, RMI1, SLX1A, SLX4, WRN, RPA2, RAD50
Column: 12935_2025_3924_MOESM1_ESM.xlsx-Table_S2-HRR_genes

Genes (410): C22orf31, CBLN4, FCN3, CD19, SELP, CASQ1, METTL24, TP63, ENOX1, OMD, SYT14, SYNPO2, GPR26, LOC102724971, MYL9, CEND1, RNF150, MAGEL2, SORCS3, PTGS2, PLA2G2C, SSC5D, CCL7, PAX5, CRIPTO, ADRA2C, HTR2A, WDFY4, POPDC1, TBC1D3C, TEX101, MMP13, KCND3, SHC4, GLB1L3, SPATA21, CSF3R, CIART, KYAT1, DSCAM, PLXNB3, SPINK4, RBPMS2, TNFRSF10C, SFRP5, ECEL1, SLC7A9, SELL, FCRLB, C8orf88, ADAMTS16, KLRG1, GADD45B, PGLYRP1, C11orf96, HBEGF, INSRR, ERICH4, CNN1, EPCIP, PARP15, FMO2, PCDHA13, LRRC73, TMPRSS5, SERPINE1, FCAR, PALMD, SOX17, VSIG1, ZNF366, FHL5, FAM153A, GPIHBP1, CAMK1G, PNMT, CFAP58, LRFN5, FAM124A, KIZ, PRSS27, KCNA1, PRRX2, PTGS1, NEXN, RSPH14, PCDHGB7, SPEG, CHRDL2, CLDN10, NYAP2, STC1, TSPAN2, CXCL13, RGS9BP, AKAP12, CSMD2, RNF175, STON1-GTF2A1L, STEAP1B, BIVM-ERCC5, CDON, CLEC17A, PURG, NKAPL, GLS2, TDRD9, HSD17B3, UGT2B17, NRSN1, SMYD1, FCN1, OLR1, DES, FOSB, GAS1, THRSP, TEKT2, SEC14L4, GPR17, FAM228A, TMEM255B, RD3, AQP9, TMEM190, ZPLD1, MUC16, FILIP1, RASGRP2, A4GNT, CCDC144A, SIX2, PLA2G2D, NLRP2B, IL17REL, IL13, REG3G, EGR3, MATN3, OPCML, MAP1A, MASP1, SLC14A2, TPPP, CA9, FGF1, NCS1, HSPA1A, ADAMTS1, KLK4, MRGPRF, HLX, ACBD7, JPH2, LINGO3, COL8A1, CD72, NIBAN1, COL10A1, CCDC136, ZNF208, KLK5, MDM4, SLC35G5, FOS, TAGLN, DNAJB5, CORIN, SELE, CCDC160, CARTPT, CCR7, DGKB, TNS1, TBC1D3G, PPP2R2C, BCL2A1, FFAR2, FLNC, IL6, ENTHD1, CXCR1, SIGLEC14, EFHB, TMEM74, TAC1, ILDR2, FNDC1, DOC2B, NRP2, SERTM2, PSD, KRTAP3-2, C20orf202, AQP5, DCDC2, GUCY1A1, GNAL, PLA2G5, PLAG1, SPMIP5, LEF1, DAZL, ACADL, TACR2, INTS13, VIPR2, NGF, PDZD4, NIM1K, PCDHGB1, ZEB1, EBF2, FGF5, KLHL14, PCP4, CH25H, TEX38, C3orf80, MEDAG, SLC5A7, HSPB7, ACTG2, MDFIC, H2AC7, NR4A3, TMEM252, GRIA1, PLEKHD1, CDH2, MROH2A, ZNF883, CALD1, KLF2, SIAH3, UPB1, CXCL11, MYADM, CNBD2, ZNF556, PAX9, JCAD, CIMAP3, CLEC4E, FSTL5, ERBB4, SHISAL1, C12orf42, CCIN, CXCR2, MMP19, TNN, HSPB8, DDR2, CPO, ZFHX4, B4GALNT2, CMYA5, GOLGA8J, POPDC2, C1QTNF4, PENK, NOS1, TUBB4A, PLN, CHI3L2, PRUNE2, OR51B4, SLC51A, KRT73, KCNMB1, GPR61, UBD, ADCY2, GAPT, HIF3A, MORN5, TM4SF4, TBC1D3, LTF, DRC11, HBG2, LRCOL1, EGR1, FAM216B, CACNA1C, MGP, ATP1A4, TPPP3, OR2L13, CYP2W1, HTR3E, FCRL3, ITGBL1, ABCA12, EPHA6, ERICH2, CHRM2, PLIN4, TWIST1, CIMAP1D, RGPD4, ATRNL1, CCN4, SIRPB2, ERC2, MAB21L2, DPP6, LMO3, CLEC4M, GFPT2, GAS2L2, GGN, CLEC2L, THBS4, HMGA2, SERTM1, NPTX2, MYH11, GRIK5, NIPAL4, CD300LG, IRAG1, KERA, TNC, NHSL2, CLDN22, MS4A1, CNR1, GDF1, EBF3, RHOJ, TSPAN18, KIAA1549L, GNAZ, HSPA1B, LHCGR, ABCC9, BMAL2, CROCC2, SLC2A2, CYP4B1, HTR3A, BEND6, FLG2, ADCYAP1, BANK1, TBC1D3B, MAGED4, NIBAN3, OTC, NR4A1, TMEM229B, PDK4, CD300E, WFDC13, UGT2B15, UGT1A5, LIX1, ZNF778, PHYHIP, INHBE, FSTL4, ACRV1, GDPD5, FBXO24, GHSR, FCGR3B, PCDHB1, CCL19, ZDHHC11B, TMEM225B, ATP12A, FCER2, PNCK, IP6K3, PGA4, HFM1, PPP1R1A, RPL17-C18orf32, SCRG1, LCN10, TMEM74B, OR2AG1, F5, SYNM, HAND1, NPTX1, IBSP, TPM2, ELAVL3, HAS3, SALL4, GLT1D1, CLDN19, CACNG8, CHST4, TBX4, MAPK15, FPR1, CUX2, CORO6, C6orf141, ALPL, TNFRSF6B, RHOQ, SFRP4, FAP, LGI2, MYLK
Column: 12935_2025_3924_MOESM1_ESM.xlsx-Table_S3-Row_names

Paper: PMC12329991
